Paper: PMC5928323
Source: Rummagene, which extracts columns of genes from supplementary tables. Genes are given as human symbols even where the study used another organism, and not in the table's order.

Column: fcvm-05-00030.nxml--Downregulated_at_4_months
Caption: As shown in Figure 6A and **Table 4**  Genes included in the “Defense Response” GO termCFDADIPOQHAMPHPCD74CCL8H2-AAH2-EB1H2-AB1CLEC10AGM2564CCL19CCL11C4BC4APTGFRBCL6ITGAXPTGS2ESR1CFBAPODIL2RAH2-Q7FFAR4CXCL9ITIH4SLAMF7C1S1IFIT3C1S2GBP2FGF7C1RAC1RBWFDC1OAS2GPR17PELI3MYLKCFHISG20H2-K1SERPINF1NR1D1CLEC7ABMPR1BC1RLF3LYZ1TGTP1SLAMF8TGTP2ITKHRH1ALOX5CD28NR1H3PSTPIP1IRAK3LYZ2H2-D1TAP2APOBEC1GNG7PTGIRECM1CX3CL1ITGB2CD14CCRL2HIST2H3C2GBP6GBP10H2-M3C3MILL2SERPING1CYBBPTPRCFCGR2BRAB7BHIST1H2BETRIM30ANFKBIZICAM1SLFN8IFIH1HIST1H2BJFASIL15NOVPTAFRMAP1ACASP1MYO1FADRB2FGF14HIST1H2BCSPNHAVCR2IL33B2MCOLEC12RORAITGAMTAP1RARRES2CST3ZC3H12AIRGM2NAIP5HIST1H2BLIGTPPNMA1HIST1H2BKCD37TLR8SLC11A1MGLLIL17REHIST1H2BNCADM1H2-T23HERC6CD86SETD6ZFP36THEMIS2LDLRHFEC1QAIGFBP4LMCD1ALOX5APNCF1GBP8APOETNFRSF25SERPINB9CD46CSF1IRF1NUPR1BCL2STARDRD1PIK3AP1IRF8TLR4TLR3BIRC3HYAL1CSF1RC1QBUNC93B1TRIM21PDE5APTGISCORO1AAOAHIFITM3
Genes (43): ADAMTS12, AGER, AGTR2, BRINP1, C1QTNF3, CASP6, CCR1, CD24, CD276, CD40, CD93, CHAF1B, CITED1, COLEC10, CPA3, CRH, EDN1, EDNRA, ELF3, F2RL1, FANCA, FN1, GGT5, HMGB2, HYAL2, IGF2, IL31RA, LCK, MASP1, MDK, PBK, RAET1E, RNASEL, S100A8, S100A9, SLC35B3, SLIT2, SUSD4, TPSB2, TRIM35, TSPAN6, TYRO3, ULBP1

Column: fcvm-05-00030.nxml--Upregulated_at_4_months
Genes (133): ADIPOQ, ADRB2, ALOX5, ALOX5AP, AOAH, APOBEC1, APOD, APOE, B2M, BCL2, BCL6, BIRC3, BMPR1B, C1QA, C1QB, C1RL, C3, C4A, C4B, CADM1, CASP1, CCL11, CCL19, CCL8, CCRL2, CD14, CD28, CD37, CD46, CD74, CD86, CFB, CFD, CFH, CLEC10A, CLEC7A, COLEC12, CORO1A, CSF1, CSF1R, CST3, CX3CL1, CXCL9, CYBB, DRD1, ECM1, ESR1, F3, FAS, FCGR2B, FFAR4, FGF14, FGF7, GBP2, GBP6, GNG7, GPR17, H2BC11, H2BC12, H2BC13, H2BC15, HAMP, HAVCR2, HERC6, HFE, HP, HRH1, HYAL1, ICAM1, IFIH1, IFIT3, IFITM3, IGFBP4, IL15, IL17RE, IL2RA, IL33, IRAK3, IRF1, IRF8, ISG20, ITGAM, ITGAX, ITGB2, ITIH4, ITK, LDLR, LMCD1, MAP1A, MGLL, MYLK, MYO1F, NCF1, NFKBIZ, NR1D1, NR1H3, NUPR1, OAS2, PDE5A, PELI3, PIK3AP1, PNMA1, PSTPIP1, PTAFR, PTGFR, PTGIR, PTGIS, PTGS2, PTPRC, RAB7B, RARRES2, RORA, SERPINB9, SERPINF1, SERPING1, SETD6, SLAMF7, SLAMF8, SLC11A1, SPN, STAR, TAP1, TAP2, THEMIS2, TLR3, TLR4, TLR8, TNFRSF25, TRIM21, UNC93B1, WFDC1, ZC3H12A, ZFP36
